Paper: PMC8788487
Source: Rummagene, which extracts columns of genes from supplementary tables. Genes are given as human symbols even where the study used another organism, and not in the table's order.

Column: epigenomes-06-00001.nxml--Gene
Genes (16): ACADS, CHCHD10, COX10, COX5A, G0S2, GOT1, GOT2, IDH2, LDHD, MDH2, NDUFB9, NDUFS1, NNT, OGDH, TMEM143, UQCRFS1
